Source: Rummagene, which extracts columns of genes from supplementary tables. Genes are given as human symbols even where the study used another organism, and not in the table's order.

Genes (10): CAPRIN1, EWSR1, FMR1, G3BP2, MEIOC, MOV10, PABPC1, PTBP1, UPF1, YBX1
Column: pnas.2309548121.sapp.pdf-1-Unnamed_0

Genes (9): CAPRIN1, EWSR1, FMR1, G3BP2, MEIOC, MOV10, PABPC1, PTBP1, UPF1
Column: pnas.2309548121.sapp.pdf-2-Protein

Genes (9): CAPRIN1, EWSR1, FMR1, G3BP2, MEIOC, PABPC1, PTBP1, UPF1, YBX2
Column: pnas.2309548121.sapp.pdf-2-Protein_1

Paper: PMC11494341
